Gene lists read by software from the paper's tables and supplementary files (Rummagene). Names were converted to human gene symbols, whatever the organism studied; row order is not kept.

Genes (88): EPHB1 LAMB1 FGF19 FEZ1 ATP7A RTN4RL2 GPRIN1 SPON2 METRN NTNG2 CLU SLIT3 AGRN CELSR2 SERPINI1 ROBO1 MAPT CHL1 CDK5 ALK L1CAM ERBB2 FGF13 EPHB3 DSCAM TGFB1 NGFR EFNA5 RELN BMP4 RYK DCC NTN1 GFRA3 FGF5 SEMA4F NRXN1 SEMA6D SLIT1 NRP1 SEMA3D FGF12 CNTN2 EFNB3 TNR PLXNB1 IGF1R PGRMC1 MDK SEMA3B TGFB2 CSPG5 BDNF EFNB2 NTRK3 ERBB3 PARD3 EFNB1 GHSR CELSR1 CD9 CDH4 DSCAML1 BAIAP2 SHH MDGA1 FGF2 CHRDL1 RGMA ROBO2 GDNF RTN4 BMP2 PARD6B PTN NTRK2 SERPINF1 SEMA3E UTP11 CCKAR NTF3 NTNG1 ANOS1 NRCAM SEMA3A FRS2 CDK5R1 GAL
Column: pone.0015706.s002.xls-SF2-Symbol
Caption: in what concerns to axonal growth, like Meteorin. All these genes are detailed in **Table S2**  Axon growth regulators identified by microarray analysis. The table includes all genes coding for membrane or extracellular proteins involved in neurite growth or regeneration processes that were expressed in the antler velvet or showing expression changes between velvet and other antler tissues (mesenchyme, pedicle skin and frontal skin) according to the microarray data. For each gene, the table details its symbol, name, presence or absence according to MAS5 algorithms and its expression changes in the different tissues with respect to velvet (+ indicates overexpression in the velvet respect to the tissue being compared, - indicates repression, while +/- indicates contradictory expression change values depending on the probeset considered). The last column indicates the array probesets from which the data were obtained. Genes written in bold type were selected for expression analyses using real time PCR.(XLS)  Click here for additional data file

Paper: PMC3004953
